Paper: PMC11889126
Source: Rummagene, which extracts columns of genes from supplementary tables. Genes are given as human symbols even where the study used another organism, and not in the table's order.

Column: 41467_2025_57625_MOESM4_ESM.xlsx-Supplementary_Data_2-Unnamed_8
Genes (434): TNNC2, CDC42EP5, RGS10, THY1, TNNT1, ATP2A2, TUBB6, NSG1, A2M, MAP4, SH3BGRL3, ACTC1, HNRNPL, CHRNA3, GAPDH, SUMO2, LGALS1, MMP24, APC2, CNDP1, RAB12, ADCY1, EBF3, ANXA6, PABPC1, ALDH1A3, RTN1, FOXG1, ATP5F1A, ARL4C, BEX1, MYL1, EEF1A1, BASP1, SLC25A6, TXN, CERCAM, HBG2, BOK, TMSB4X, ARHGAP1, HSBP1, SIRAL2, PMEL, MSTN, SERPINE2, PPP1R1A, EEF1G, LDHA, TMEM160, DCLK1, POU4F2, PCOLCE, COL6A1, ISLR, IGFBP4, MAPRE2, ARHGDIA, EPAS1, CD52, MYL12A, BBLN, RHAG, APC, CRYAB, CD248, GALNT1, IFITM5, AKAP12, TSPAN15, SLC2A1, ITM2A, MYL12B, DCN, CPNE4, SKP1, CXADR, MICOS13, KCTD12, IGFBP5, DHRS3, TMX4, SLC5A6, PGK1, DPYSL2, JPT1, HLA-A, MYT1L, FBN2, ITGB1BP1, CRYGC, LTBP4, LOXL2, TYMS, COXFA4, COL8A2, NPC2, CNTN1, NCCRP1, CD99, TUBA1A, OPCML, SEPTIN3, TIMP3, ATP1A1, HSPA8, SELENOM, CEP250, TSPAN7, YAP1, GSN, GALNT11, DCC, NDUFB7, MYL11, UBA52, ANP32B, VIM, EVA1B, SOX11, UCHL1, EDIL3, OST4, TSC22D1, NACA, MLLT11, HSPA1B, CENPB, TMSB10, SERPINF1, COX8A, C1QTNF4, EEF1B2, ZNF428, GNG11, ATP6V1A, COLEC12, LAMB2, HSP90AB1, COL4A2, COX6A1, GJA1, TUBB3, POU4F1, TUBB2B, PLAC9, TYRP1, ANXA2, EPB41L3, EBF1, SSR4, APP, GPNMB, GNG2, ATP1B1, FSTL1, NDUFB3, STMN3, P4HB, SLC17A6, POLR2I, LAMC3, YWHAB, ATAT1, APLP1, COX7A1, MAPT, CEP170, FOS, TUBB2A, PEX14, LAMC1, SETD2, CD81, SPINT2, SCG5, CALM1, PPIB, SEC61G, NEU1, EEF1A2, GYPC, AKR1C1, HSPG2, IGFBP7, TPGS2, LY6E, SYT4, VSTM2L, CYP2W1, SPTBN2, REEP1, DAG1, H3-3A, SEZ6L2, PHPT1, CD24, EMP3, ATP6V0C, COL3A1, SPARC, COL4A1, EIF5A2, FN1, NEFM, CDC42, ACTG1, HBA1, KIF5B, TPD52L1, ANGPTL2, PCSK1N, TMSB15A, TMOD2, LGALS14, DCX, PRPH, GABARAP, ENO1, CEND1, TPM1, ACTB, SET, RNF152, GABBR2, TMEM119, COL14A1, SEC11C, ANK2, HBG1, TSPO, NRP2, ITM2C, HBA2, MUSTN1, PFKFB3, BEX3, COL1A1, MGP, MARCKSL1, TPI1, CHPF, CRMP1, ATOH7, RGS5, ELAVL3, HMGN2, MXRA7, TMCC1, CRYBA4, SLC39A6, ATP9A, CRYAA, NES, MDK, IL17B, PGM2L1, TIMP2, PRL, CRYGS, CRYBB2, KIAA0408, CRYBB1, HBB, HSP90AA1, LY6H, RACK1, CRISPLD1, ATP6V1G1, CCN2, RAB5IF, UBC, TMEM98, TPT1, LOX, PI16, C3orf70, STMN1, METRN, YBX1, EIF5A, HMGA1, TNNI1, RAB6B, RELN, CST3, COL5A1, HSD17B2, NOP53, B2M, SNCA, TTN, CCNI2, DDAH1, HCFC1R1, CRYBA1, SFRP5, SMIM18, STMN2, APLP2, OLR1, MYL2, NPPA, IGF2, CD63, CTDSP2, NRN1, SRP14, FSTL3, SFRP1, DPYSL5, YWHAZ, UBE2QL1, UBB, LGALS13, MAGED1, GRN, MET, RAMP2, EEF2, BMP7, SLC2A11, SERF2, CRYGD, DSCC1, WIF1, CHRDL1, RBPMS, PTGDS, OLFM1, NEFL, APOE, CRYBA2, DYNLL1, NUTF2, RIT2, MYRF, ATP1A3, ZNG1B, RTN4, DPYSL3, INA, HLA-C, TNNC1, WWTR1, CTNNB1, SLC7A8, SERINC1, FRZB, MAN1A2, FRRS1L, GPC3, CAVIN1, CALM2, CNN2, CD93, LOC102724652, IGFBP2, L1CAM, COL1A2, ITIH5, MAP1B, C18orf32, VAT1L, DCT, CNIH2, PRMT6, C14orf132, MYL4, OSBPL1A, POLR2L, ELN, TUBB, ATP5MC2, RHOB, CTSL, SCD5, TUBB1, CTSD, CRYBB3, CYP1B1, KIF5C, CRYGA, ELAVL2, TF, COL12A1, OLFML3, SDC2, H4C3, CFL1, LGALS12, GAP43, OGN, CPE, PCDH17, FAU, FAM162A, YWHAG, CRABP1, COTL1, CCNI, KIDINS220, SNCG, SST, YWHAQ, MYH3, PRPH2, BCAT1, ECHDC1, FLRT2, NICOL1, TIMM23, ISLR2, UBE2K, TNIK, KIF5A, LITAF, DLK1, BNIP3, HSPB1, SERPINH1, WDR82, CXCL12, ATP5F1E, CYP2E1, CRABP2, S100A10, XPR1, SPTBN1, MRPL23, PDPN, REEP5, TUBA1B, GNAL

Column: 41467_2025_57625_MOESM6_ESM.xlsx-Supplementary_Data_4-Unnamed_4
Genes (95): LHX4, CADPS, MEIS2, SH3GL2, TFAP2A, FILIP1L, NRL, NXNL1, PRKCA, ARR3, DOK6, TMSB15A, EBF1, ONECUT3, RRAD, GNAT2, PRR35, GNAT1, PLXNA2, ATOH7, MLXIP, GNG3, PEX5L, NRXN1, OPN1SW, RXRG, TFAP2B, NEUROD4, SLC17A6, GNGT1, REEP6, ONECUT2, PCP2, CNTN2, SOX2, GRIK1, POU4F2, TRPM1, SFRP2, CA10, APBB2, PLPPR1, NR2E3, PRSS23, SLC18A2, HPCA, GAP43, GAD2, SAG, CD99, PROX1, TNR, ONECUT1, CLUL1, CYP1B1, ELAVL4, RUNX1T1, MAP7, SLC6A9, FZD5, RHO, IGSF21, PRPH2, GJD2, GNG13, EBF3, RAB31, VIM, RBPMS, HES5, ELAVL3, SLC38A5, PDE6A, GAD1, LHX1, CHRNB3, VSX2, ID3, MKI67, TMEM215, TTC9B, CNTNAP2, GPR160, NME4, SNCG, NEFM, CABP5, KCNB2, VSX1, POU6F2, ISYNA1, AURKA, MYL4, GRIA4, NEFL

Column: 41467_2025_57625_MOESM9_ESM.xlsx-Supplementary_Data_7-Unnamed_1
Genes (5): ACKR2, UBA7, DIO2, MAB21L3, CENPX

Column: 41467_2025_57625_MOESM11_ESM.xlsx-Supplementary_Data_9-Supplementary_Data_9_Gene_modules_inferred_using_WGCNA
Genes (240): DYNLRB1, CRIP2, CALM2, SNCA, KIAA0408, MSMO1, TULP1, GNG3, CALB2, NRN1, MGST3, VIM, EPB41L3, PRKCB, UBE2QL1, GABBR2, AKAP6, PODXL2, PKM, BARHL2, TUBB, DCLK1, RAB3C, TUBA1A, PGM2L1, RAB3A, PPP2R1A, STMN2, SLC18A2, ELAVL3, PAFAH1B3, FXYD7, C14orf132, GPI, CRMP1, TRAPPC1, SMIM18, FAM89B, SEZ6L2, P2RX3, GAP43, ATP6V1G2, SOX11, RAB6A, TMSB15A, ATAT1, TMEM163, NDFIP1, MARCKSL1, TRIM36, MAP1LC3B, TAC1, KIF3C, TTC9B, SCG3, MAP1LC3A, SYT4, SEPTIN5, MAP2, MLLT11, OLFM1, SQLE, KIF21B, ACAT2, CLASP2, HMGCR, KLC1, DPYSL2, YWHAG, DPYSL4, TXN, SYT1, CDKN2D, STX7, APBB2, MAP6, KIF5A, NCAN, ADCY1, CDC42, RBPMS, NAGK, MSTN, APLP1, NCAM1, TUBB2B, UCHL1, PRUNE2, TMEM14A, EBF1, SNN, YWHAQ, CALM1, AP3S1, INA, MYT1L, CTNNA2, RTN4, YWHAH, CCDC184, POU4F1, PBX3, CACNB3, SCRT1, STXBP1, ZCCHC12, ETFB, CD24, NREP, ATP6V0E2, CCNI, TPGS2, VDAC3, TMEFF1, NSG1, ENO2, SNAP25, CYCS, ATP5F1E, ELAVL4, SBK1, SCG5, RAB3B, POU6F2, DCX, GNB1, RBFOX2, TBCB, RAB6B, TUBB2A, ARL4C, NEFM, KLF7, MEIS3, CEND1, ISL1, REEP1, EBF3, SV2A, NEFL, GNG2, DTD1, KIDINS220, PKIA, GDAP1L1, SNCG, DNER, DYNLT1, LY6H, SLC2A1, ZC2HC1A, NHLH2, MAPRE2, PPP1R1A, RTN3, STMN3, VSTM2L, L1CAM, HCFC1R1, BMERB1, ADD2, SYNGR3, MAPT, FNBP1L, TMSB10, KIF1B, CFL1, ARHGDIG, STMN4, POU4F2, CALM3, SEPTIN3, FASN, SCHIP1, ZMIZ1, MMP24, SYT13, SLC38A1, ACOT7, DNAJC6, TP53I11, FXYD6, SCD5, SLC17A6, SCD, RUFY3, DPYSL3, MAP4, RBPMS2, NMNAT2, ATL1, JPT1, DSTN, LINGO1, NICOL1, TAGLN3, DYNC1H1, DBNDD1, PLPPR3, RUNDC3A, SERINC1, FBLL1, HMGCS1, DYNC1I2, XPR1, FKBP1B, ENHO, ARL6IP5, SPTAN1, NDRG4, TSPAN13, PCSK1N, CACNA1B, CDK5R1, KIF5C, YWHAB, TSPAN7, BASP1, IRX2, ELAVL2, TUBB3, EEF1A2, CPNE4, EDIL3, EPS8L1, GDI1, DPYSL5, PRPH, PNMA2, SVBP, MAP1B, CEP170, PGK1, KIFAP3, RTN1, PPP1R14B, ANK2, PFKFB3, CNIH2, JPH4

Column: 41467_2025_57625_MOESM11_ESM.xlsx-Supplementary_Data_9-Unnamed_1
Genes (103): ANXA2, HBA1, FSTL1, GEM, FN1, SFRP5, CDO1, MGP, TMEM98, SLC7A5, IGF2, CYP27A1, INPP5K, SPARC, SFRP1, PLAC9, HSD17B2, B2M, ITGAV, CLIC6, RGCC, SOSTDC1, COL18A1, TGM2, BMP7, PTGDS, COL6A2, RLBP1, CST3, CTSC, AHNAK, CTSV, TSPAN10, LGALS1, SERF2, GNG11, CRISPLD1, BEST1, BMP4, TIMP3, IGFBP5, RDH5, BGN, TTR, SDC2, COL4A2, STMN1, IFITM3, CD63, SERPINF1, DCN, PCOLCE, TRPM1, OLFML3, GPR143, COL1A1, EGFL7, DCT, TTLL4, COL5A1, NHERF1, COL3A1, NPC2, CRABP1, TNFRSF14, GPNMB, LRATD2, MYRF, APOE, HBG1, RNASE1, LAMB2, TRPM3, PLTP, HBB, SLC16A8, SLC4A5, ELN, S100A11, HBA2, IGFBP7, SERPINH1, GJA1, COL8A2, NCCRP1, ENPP2, PMEL, OGN, EFEMP1, SLC4A2, HBG2, COL8A1, SULF1, TYR, GSTP1, VAT1L, FRZB, ALDH1A3, SULT1E1, TYRP1, PDPN, PDGFRB, COL1A2

Column: 41467_2025_57625_MOESM11_ESM.xlsx-Supplementary_Data_9-Unnamed_2
Genes (26): MAB21L1, HES5, SIX6, CNBP, RAX, ZFP36L2, HES4, HMGN1, HES6, JUND, MEST, SOX2, HNRNPA2B1, H1-10, ID3, HMGB2, PROM1, CKB, NOTCH1, H2AZ1, HMGN2, H3-3B, PCBP4, HES1, LGR4, ASCL1

Column: 41467_2025_57625_MOESM11_ESM.xlsx-Supplementary_Data_9-Unnamed_3
Genes (20): RCVRN, VXN, SLC38A5, RRAD, CDHR1, AIPL1, PDC, OTX2, SLC17A7, SLC1A7, AMER2, ANKRD33B, NEUROD1, ROM1, GNB3, FABP7, NRL, CRX, NEUROD4, PRDM1

Column: 41467_2025_57625_MOESM13_ESM.xlsx-Supplementary_Data_11-Unnamed_8
Genes (215): WDR33, DBI, TBX2, RORB, LHX3, PCBP4, CIRBP, DST, SERPINH1, MEIS2, DDX5, ILF3, CNDP2, RTN4, EPB41L2, HES1, ZFP36L2, SRF, FUBP1, HMGB2, MYH9, ZNF292, RXRG, LUC7L3, MEIS1, HNRNPH3, HSP90AA1, HIF1A, CXXC5, ANKZF1, RBPMS, ZNF211, CGN, TMA7, ZFP37, FOXD1, RBM33, CACYBP, SOX2, RSRC2, PAICS, SRSF11, SATB2, ZBTB34, RBM26, RBM5, VIM, CREBZF, TGIF1, NCOA3, CMSS1, RACK1, HMGN2, E2F1, BHLHE22, CAT, HNRNPA2B1, HSPA8, GTPBP1, ALKBH5, MYRF, HLA-A, FOS, CEBPD, NOL7, TPT1, OTX2, SIX6, HNRNPU, LGALS1, CRYAB, HES5, YBX1, RAN, DBP, FOXN4, BTF3, PNISR, HDAC2, PKM, L3MBTL1, TCF4, ZNF117, UNK, TBCA, HES4, IRX2, DMTF1, RAX, PAX6, MXI1, SUGP2, CPSF6, MBD3, FAU, ALDOC, EOMES, GLI3, MYT1, NKTR, SUMO1, NAP1L1, TOP2A, ZNF521, YWHAG, GLRX3, HNRNPH1, FLNB, BARHL2, OGN, SGSM2, EEF2, ARF1, AHNAK, CTNNA1, BASP1, NME1, TFRC, DDX56, SUB1, RBM3, ZNF638, CASZ1, JUN, LDHB, ZNF518A, JUND, HNRNPD, GSTP1, FOXO6, HSPB1, SNW1, SF3B1, SCRT1, SNRPG, HSPA5, MYB, SAP18, ZNF248, PIN4, NEUROD1, OLA1, TIA1, TNPO1, ATF6B, SIX3, ZNF536, RBM8A, DCN, EIF4A1, TBR1, HES6, EPAS1, MAP1B, NR2E1, SRSF3, SUMO2, SLC3A2, NRL, NEUROD4, CDC42EP4, NFIL3, ESRRG, EIF1AX, HNRNPK, RAX2, ZIC2, SRSF1, HEY1, ZNF395, BAZ2B, HSPA1A, PREB, RBPJ, HNRNPDL, CCDC124, EIF1, ENO1, EEF1A1, ZNF385A, ZNF83, CNBP, CPLX2, NR2F1, ZFHX3, SORBS2, POU4F1, HMGN3, LUC7L, SRRM2, RBM39, EEF1G, CRX, ZC3H10, MBNL2, MRPL13, ATF4, CAND1, TMSB4X, BZW1, ASCL1, ZRANB2, NUCLEOLIN, ZNF431, ZFHX4, PRDM1, PRMT1, HBP1, PCBP2, SNRPD1, LDHA, SRSF2, ZNF692, HSPA1B, NR1D1

Column: 41467_2025_57625_MOESM14_ESM.xlsx-Supplementary_Data_12-Supplementary_Data_12_Inferred_TF-TG_interactions_and_their_strengths
Genes (38): TBX2, HES5, RORB, HES4, LHX3, ATF4, EPAS1, CREBZF, YBX1, HBP1, FOXO6, NR1D1, NFIL3, ASCL1, ESRRG, GLI3, RAX, FOXN4, NRL, HES1, PRDM1, BHLHE22, CRX, IRX2, DBP, MEIS1, ZIC2, SIX6, CXXC5, TGIF1, SIX3, FOXD1, ZNF83, TF, MBNL2, RAX2, POU4F1, NR2E1

Column: 41467_2025_57625_MOESM14_ESM.xlsx-Supplementary_Data_12-Unnamed_1
Genes (1771): SRSF8, EPAS1, CSDE1, PRDX4, RBM39, SGK1, TNNT3, DYNC1I2, MSI2, TRAPPC2L, PRXL2A, WSB2, SLC27A2, ARHGEF26, LZIC, KCTD17, TMEM109, ACADVL, DKK3, TUBA1B, TCTN1, PRL, RRAS2, RBFOX2, MEA1, UAP1, CD164, NUMA1, MICAL1, ZNF219, NOTCH3, TFDP2, ANKRD54, ZNF140, HES6, CSAD, E2F5, UBE2M, AKIRIN2, SRI, CFDP1, DDX3X, RAD51C, SNRPB, BMERB1, NES, FADS1, CLK4, TNNI2, COX7B, GNAS, C18orf32, ARHGAP21, NAT14, ATP5ME, WDR83OS, ANXA2, KREMEN1, TPM3, COPA, SBF1, ADCY1, TSEN34, CD44, ZFAND6, CTNNBIP1, TXNL1, TKT, FAM171A2, JPT2, SREBF1, PSMA2, TMEM183A, ZNRF1, ZMAT2, RARA, HNRNPH1, CAMLG, COX6C, OGA, COMT, SRM, SSBP4, CEP41, ZNF536, FABP7, UACA, TLE5, ECD, SPG11, ABAT, RBP3, CHCHD2, UBE2N, OLFM1, APCDD1, RASSF8, EHMT1, BNIP3L, HSP90AA1, TSTD2, GLUL, KCTD12, TRAK1, KCNJ3, HNRNPD, MRPS15, PPP1R1C, METTL26, TTLL4, SDC2, CTNNA1, GALM, FNDC5, VGLL4, MCM7, SEPTIN5, CCNL2, CRIP2, NDUFB3, PCSK1N, AP2S1, PALLD, CLASP2, CKLF, MIF, OCIAD2, ACKR3, PCGF2, CXXC5, CD63, GSE1, TSPAN14, RAB21, SIX5, COL9A3, FAM168B, RBM10, TPP1, SSNA1, APOE, EIF3H, SCGB3A1, ODC1, ITGB5, NSD3, PPP1R14B, ZRANB2, ADD3, CTDNEP1, NHSL1, DNAJC21, FOXP1, PICALM, MATR3, CALM1, ONECUT2, TIMP2, YES1, MAP1LC3B, COQ4, ZBTB41, H3-3B, EIF3L, FXYD7, DVL3, UCKL1, TOMM20, RAC1, SCRIB, DHX15, PPM1A, GABARAP, UBE2E3, PRIMPOL, ACOT7, HDAC5, WDR82, SLC39A8, CNPPD1, HMGN4, AIMP1, SLC25A39, TCF4, ZIC1, CFAP20, MCFD2, YPEL5, SAYSD1, BRINP1, POM121, STON2, IVNS1ABP, MICOS10, BCL7A, RPAIN, TXNRD1, GNAI1, ESD, NCBP2, PISD, CRIP1, GPX7, UBTF, DAZAP1, HES1, RGS3, ZHX1, GGNBP2, THBS3, CPNE4, ADARB1, HOMER2, SLC7A6, COX6A1, NDUFC1, PAN2, POLR3GL, AK3, TPD52L2, ATP6V0B, PLAUR, PLK3, DOC2B, SEC13, MTCH1, TOX, MRNIP, SREBF2, CP, PAFAH1B3, NDUFB2, EMC9, BTBD3, TMEM259, FSCN1, TMEM237, LHX3, SLC38A5, EXOC6, CTBP1, RANBP1, PTTG1, MANF, SERPINB6, LAMA5, ARL4C, TMTC4, CREM, NDUFS8, TGIF2, TIMM13, PIP5K1B, FTH1, CLIP3, GTF2A1, PA2G4, ALDH1A1, TRMT112, TBL1XR1, MIEN1, HSP90AB1, LITAF, NARF, THRB, TIMM10, H2AX, CKS1B, RETREG2, HNRNPF, DYNC1LI2, GNB1, MYBL1, BCL2L1, TENM3, SMS, LYRM1, ABCB6, MRPL20, COMMD1, ATAT1, BDH2, TLCD3B, HNRNPA2B1, ATP6V0D1, PCMT1, GTF3A, CDC37, MTHFD2, NKAIN4, TUSC3, DPP7, CKAP4, ATP5PD, CFL1, NDUFAF3, APLP2, LSM2, SLC15A3, CELF4, UXT, IQGAP2, IRX3, TG, GPR180, PCED1A, GADD45GIP1, TUFT1, TAF10, BPTF, VPS29, C14orf132, SEMA4B, ARFIP1, TRIP12, UBE2R2, DCN, IL17B, ZNF428, ATP2B4, PPDPF, PTPRU, CD81, SSBP1, LGR4, PSD3, ME3, TMEM80, PEA15, CSTB, UNC13B, QRICH1, ERP44, CUTA, TM9SF1, FAU, COL3A1, MAT2A, PPP1CA, SLC2A1, PSAP, STX16, CRKL, COL4A2, RBPJ, PCBP4, ELL2, PRDX2, NBEA, DYNLL1, LAMTOR3, ITM2C, CNOT2, TIMM8B, HLA-E, CYB5R3, HCFC1, C12orf57, ZNF622, PAX6, GAB1, POLR2L, EEF2, TP53I3, SNCB, RGS20, PRP4K, CALU, GNG5, MRPS26, LSM7, RAP1B, NTNG2, COX6A2, LDHB, SCD, SPARC, TPX2, CTSH, TRIM24, LARP1, SF3A2, AIP, PUM1, UBE2B, TMEM47, ANKZF1, SRP9, CYC1, ERBIN, MRPL52, SELENOP, IER5L, SLC17A7, H1-0, MGARP, PSENEN, SH3BP2, RARG, MYLK, WAC, DHPS, EFNA4, AP2A2, PPP1R35, RNF10, AGRN, PRKDC, ZNF516, CSNK2B, STMN2, MUS81, TMEM230, CERK, SYF2, COPS6, ZIC2, SCRG1, IGFBP2, CDON, FGF9, CTBP2, DDB1, CASC3, NDUFA6, ATXN10, CTSB, JAG1, RAB2A, ATP5F1D, AJAP1, STMN1, SLC16A9, FAM162A, MBD1, JADE1, NDUFS4, DNAJC9, MRGBP, NR2F6, RANBP9, NOL11, SOX2, TRPM7, CRYBA1, PRPF40A, SHC1, ATF2, EZH2, GLI3, PLEKHA1, KIFC2, MCL1, SEM1, IRS1, SEC11C, CACYBP, ITM2B, IFT81, RGMB, CERKL, CSPG5, NFATC4, MRM2, MFGE8, ACAP3, DCT, LAMB2, PCM1, PCMTD1, TM9SF3, MRLN, LUC7L3, ITGB1BP1, LDLR, ACTC1, KRT17, KHDRBS3, FBXO7, POLI, ARHGDIG, SHB, RACK1, RLBP1, GUK1, PLXNB1, MXI1, FEM1B, HINT1, CRABP2, BRD3, PHC2, NARS1, PPIP5K2, ATP1A1, EXOSC3, NREP, PTPN4, EIF1, CHID1, MAP1B, MTA3, CLK2, FGFR3, CLK3, EVL, SSBP2, LRRN2, FAM107B, ID3, RNF182, FGD4, POU3F1, DPYSL3, DCAF7, MID1, ZNHIT1, COA8, MRPL43, FBXL5, NUDT4, PUM2, ENKD1, NFATC2IP, NXF1, GET1, FAR2, COLEC12, RGS16, APC2, TMEM45A, UBR5, SRSF2, SEPTIN7, THSD4, DMD, DLX1, GSTP1, MAF1, PGAP1, DNAJB12, ABHD17A, COX7A2L, STMP1, MSL1, TTYH3, CCDC12, COL23A1, KRCC1, HNRNPH2, BEX3, PSMB1, FBN3, DENND4A, ETV5, KLF7, ARRDC3, SAMD11, ESRRG, DPY19L4, AASDHPPT, MAPK1, JUN, GLRX5, ACAT2, BAHCC1, ANTKMT, PSMA4, CADM1, ETFB, RALA, PLD3, ISCA1, HMGN3, SPARCL1, YIPF3, VAPA, ANKLE2, ATE1, LGALS3BP, NEIL2, ILF3, CSKMT, SHISA5, UBL5, FBH1, EMC4, EIF1B, SERP2, GALT, RAB10, STUB1, ZNF384, VOPP1, IGF2BP2, PPP2R2A, COL6A2, KXD1, NPPA, TMX3, GRN, YTHDF2, PDE6H, POU4F1, CCDC50, JKAMP, PAFAH1B1, ANKRD65, PNPLA2, RHOA, PSMB4, CDK6, TCF7, ANKRD33B, MID1IP1, PTGES3, ZBTB5, CRB1, CENPM, CDH23, NIPSNAP3B, EIF4H, CS, CDV3, KIF22, ENC1, UQCRH, C6orf62, PFN1, RAD23B, RHOC, USP47, PPP2R1A, CIRBP, STK24, MYT1, GNB3, PHLDB1, RHBDL3, DBN1, SEC31A, PTP4A2, C11orf68, LAMTOR5, TECR, TAF11, BPGM, TSR3, PPP1R14A, SNRPB2, COX7C, MRFAP1L1, PRELP, SLAIN1, VBP1, BASP1, ARF6, TUFM, ZFP36L1, NUDCD2, NDUFB6, PPP4C, CEBPB, FDFT1, PXYLP1, FZD3, AGAP3, SRSF3, DBP, GAPDH, CCNG2, GPX4, TMEM258, ACTB, RDX, ELN, PPP4R1, SLITRK2, EML1, DZIP1, ARL3, DDR1, CD46, CRIM1, TNKS, PRKAR1A, INSIG1, ADI1, NDUFB9, C15orf61, NUDT3, ANAPC1, TRIO, SPART, NASP, BCL11A, POLDIP3, JUND, NFKBIA, MRPL55, SDC3, ANP32B, PLCL2, CD9, MAGT1, LGALS1, PRKCSH, CREB3L4, ANXA5, SORBS2, GTF2I, NOTCH1, VSTM2A, ZNF704, C1orf35, PCOLCE2, EIF6, P3H2, LRRC58, CBX3, RTN4, H2AZ2, ITGB8, CDK16, TP53BP1, SOX8, AK2, NR1D1, PIM1, DRAP1, GPM6B, MLEC, TYMS, UPP1, COL6A1, TPT1, DST, LAMTOR4, ADAMTS18, PHPT1, NUP88, TFPI2, FN1, SARAF, POMT2, CRYBA2, JTB, METTL9, ZRANB1, NUDT9, DNAJC24, CRYBA4, MEGF6, PFKM, CKAP2, GPC6, CPXM2, KDM1A, FDX1, GNG2, LOXL1, SUN2, TRIB2, TXNRD2, TMEM205, HEXD, GPBP1, PKM, ATG16L2, PRCP, PTK2, MARCHF6, IFT57, PSME2, CHD9, SPIN1, PSMD8, NFE2L2, CDH6, ZBTB10, CBX5, UBXN6, PDS5A, GNG8, FMC1, ZFP36L2, FRMD4B, CLIC1, ELMOD2, BBIP1, PEX5L, TCF3, TMEM42, NEUROD1, POGZ, LZTS2, PPFIA2, LSM14A, LAPTM4B, NCAPH2, EVA1B, ABL1, DDAH2, EDIL3, PCBP2, TAGLN3, MRPS7, SCARB2, WHRN, FZD2, PPP1R18, EIF4B, ZHX2, CORO2B, TMSB10, MED13L, DENND11, CDK5RAP3, CDC42EP4, VIM, PFDN5, AFDN, ZNF385A, CRTAP, HAUS1, AURKAIP1, HHIP, SNX5, PITPNM1, FOXO3, HNRNPK, HES4, TRIB1, CMSS1, TAB2, NDUFAF8, PPIA, SERPINE2, ECH1, TMEM132A, RRAD, SNN, SKA2, SERINC1, BTF3L4, IGFBP7, IER5, TUBB2B, TARBP1, SDF4, CAT, PTPRS, GPSM1, SUMO3, GLIS2, FZD5, HDGFL3, LZTFL1, FAAP100, MLLT6, KIF26A, SMPD4, ATP5MC2, UBE2J1, SMARCE1, DLGAP4, COPS9, RAB5B, COA4, SNRPG, RAX2, ZMYND8, MALT1, EGFR, SRSF7, IDI1, SUB1, TMSB4X, INSM1, TSPAN3, RCC2, FIS1, VKORC1, DKK1, CALM2, THSD7A, DUS1L, UGDH, EEF1D, MTTP, RBM3, TMEM123, FLNC, LUC7L2, OTUB1, HEXIM1, RNF145, NELFA, MXRA7, COL18A1, DDX46, TGFBR1, REX1BD, SRGAP3, RASA3, ANAPC16, SMC3, LHX9, ABI2, CALD1, CCNB1IP1, NPY, C1orf52, TIMP3, SLF1, USP39, HSPA1A, EYA2, PPP2CA, PSIP1, MAPT, ATP6V1G2, CD24, SMAD9, AKT1, MCMBP, KIF26B, AGPAT5, SNCG, MET, AUP1, SMYD3, SCG5, TSC22D3, PPP2R3B, LTBP1, PTBP3, BOC, CYB5B, CRACD, NNAT, CLU, PSME1, TMEM50A, FHL1, PPP1CB, BAG6, COL1A2, SYT5, S100A4, TBC1D14, MBNL2, RGS10, TMEM91, EIF4A3, MEST, PFDN6, BABAM1, EIF5A, TUBB, CHFR, WNT2B, DHRS3, KMT2E, NCOR2, LMO2, SLC17A6, H4C3, FOXP4, JAM3, TPPP3, GINS2, COL4A1, TMBIM6, CHD2, PSMD13, SF3B3, SERF2, PABPN1, ACADM, NHP2, CDC16, YWHAZ, ZIC4, FLYWCH2, AGPAT1, ISYNA1, HSD17B2, RAN, RASSF4, PET100, PRPS1, JUP, ATP5F1A, NTRK2, TIMP1, STX18, NDC80, EPHA2, NGFR, MORF4L1, SARNP, DCTN6, AKR1A1, C1QTNF4, CASZ1, HNRNPA1, ACTG1, NDUFS7, UTRN, REPIN1, IGF2BP3, GABARAPL2, FKBP1B, SDHD, CHCHD10, COL5A2, ISL1, MLLT11, PRDM1, TNNT1, ERCC1, CIAO2B, PRPH, DRAM2, ANK2, ARHGEF10L, ID2, LMF2, MAT2B, PUF60, MRS2, ARL6IP5, APP, NFIL3, PTMA, SLC6A13, BAZ2B, WDR18, UBE2E2, XPNPEP1, UBE4B, H2AZ1, COL5A1, GYG1, DNAJA1, SS18L1, RHOT1, UBE2E1, TTC3, THY1, NAA40, ACTA1, SMARCA2, SUMF1, NCK2, NDUFAB1, WSB1, CCND3, AKR1B1, HDGFL2, ARF4, NRL, CTDSP2, NCS1, KCMF1, PPP4R3A, THOP1, E4F1, PFDN2, SCD5, PARD3, DIRAS2, METTL5, NR2F2, DACH1, CDC34, ZNF711, PCLAF, COMMD9, ZDHHC2, BOD1, VAT1, C1QL1, EIF3I, CDC42EP3, PSMC3, NIPSNAP2, LAMP2, RTN3, UBE2V1, LINGO1, ASPH, HMCES, SPTBN1, VPS13C, ROBO2, BCOR, SIVA1, DDB2, AVL9, GADD45G, ZNF706, GALNT7, CCT5, SPRY2, PDZRN3, TMEM39B, NDRG2, CNIH2, POLR2H, SAFB2, PRDX5, BRIX1, SEPTIN2, POLD2, DYNLRB1, EPHX2, HSPD1, HPCAL1, SLC7A2, METAP1, CAMSAP1, OSBPL3, STRN4, FBXW5, IFT20, TEAD1, FBLN1, SLC2A10, MRPS34, KCNQ2, MMAB, IGF1R, EXOSC8, FADS2, BAALC, APBB1, BOK, MVD, ERCC6L2, ENAH, ARF5, MAGEF1, NXN, ZNF414, HSPA1B, FAF1, KRT8, SLITRK5, SLC39A10, MLLT10, C1orf159, SCOC, COX20, ATP5F1B, KDM3B, ASB13, TXNL4A, YAP1, FLNA, LGI4, ILF2, SAP18, DDIT4, TP53BP2, IGF2, ZNF358, C1D, RBM8A, CNOT10, CALM3, RABAC1, FLNB, FNBP4, HEYL, MBTPS1, TFAP2A, YWHAQ, TRAF5, TPM1, PRRC2A, UFC1, TRIM41, ISLR2, NDRG4, LRIG1, KLF10, RANGAP1, AP3D1, EIF3F, RXRG, DDX24, ADGRA3, PCNA, MAP3K7, ATP6AP2, SRRM2, RSRP1, GAP43, BSDC1, NOL4, CKB, NRN1, SAFB, CALR, ZBTB18, AKT2, CCT8, MARCHF5, KDM2B, SNRPD3, PNRC1, ANP32E, SNX17, DNAAF3, FAM161A, SMARCC2, SH2B1, NDUFB5, MYH9, PTCH1, SLN, POLR2G, DEAF1, EDNRB, SRSF10, POLR2J, EFNA2, BTAF1, DKC1, MSANTD2, HDGF, NEK2, COL4A6, LGR6, KDM2A, PTCH2, HADH, ARL4D, PRDX1, SNCA, EXT1, LIX1L, AKR7A2, DYNLT1, RHOU, SNU13, ZNF83, GABBR2, TNPO1, FLRT2, ENO2, RASSF9, ATP6V0C, TP53I13, CYTL1, PLEKHB1, SATB1, BRF1, ARL6IP1, LPIN2, SSR3, NUDC, NCAM1, VCF1, YEATS4, LCA5, NF1, GADD45A, SSU72, RIDA, ARL6IP6, ENY2, TMA7, NCAPH, ARPP19, UBP1, NAGK, TASOR2, TBC1D9, ZNF638, SEPTIN11, DSG2, HSPE1, GPM6A, DLG2, NUP160, CBLB, ARVCF, PKP4, ASNSD1, CNTN4, COA5, RFC4, LSM4, SMAD2, PKIA, NAA10, TCEAL4, COPS8, SELENOW, COTL1, TOP1, DECR1, TRA2B, SLC30A9, GNG10, NDUFA11, STK32B, PLEKHG1, CYBC1, PDLIM5, OAZ1, TRPC4AP, TOMM6, EEF1A1, TMEM107, AKAP6, UQCC2, BMPR1B, TMEM165, SCRT2, RDH11, SH3BP4, SIRT1, CHN1, NRCAM, NDUFS3, RAB6A, TTN, BAD, PLXNB2, DENND2B, TCEA2, BORCS7, GRSF1, SOD1, LBR, FOXD1, NADK2, CYP26A1, DDX42, ATP5PB, NUDT1, AEBP2, RCN2, CTDSP1, SNCAIP, SPTAN1, TRPM3, TP53I11, AUH, COL4A5, EPHB2, DIDO1, ADAR, NUPR1, TCEA1, CD59, PRRT2, CRYGC, PKN1, FXYD6, LMNA, MAP7D1, RAD23A, MRPL51, DPYSL5, TMEM179B, FZD4, TUBB4B, SPAG7, MGME1, EMP3, RNF130, HNRNPLL, PNN, SYNPO2, TNRC18, FNDC3A, UNC5C, GRINA, SARS1, CCDC33, MARCKS, PAGR1, LRRC41, MBD3, WNK1, PAICS, RAD21, DDIT3, CYTH1, SCHIP1, PSMB7, NDUFB10, AHCY, ZEB2, PDLIM7, BRD9, IRX2, SUPT4H1, CGGBP1, DSC2, DCTN4, NRP1, VEGFA, STMN3, ZCCHC14, YWHAH, ZFAND3, FUS, FXR1, SNRPD2, MYO15B, SHARPIN, PPP1CC, STARD3NL, RER1, HSPA5, CLTC, PREX1, HNRNPDL, RAB34, B2M, LSM5, NR2F1, AP3S1, NUP85, PTPRF, CHD7, GRB10, TCF12, SRSF1, HMGN2, BCLAF1, RAB5IF, WTAP, GDI2, PABPC1, S100A10, EIF4A2, MYL12B, IMPA2, DENND5A, PKD1, WRNIP1, CLIC4, TGFB2, SH3BGRL3, CHLSN, MAGI3, XPR1, TRIP6, GSPT1, CSNK1G2, ENPP2, SAT2, DMTF1, CA14, BRD7, MAN1A1, AKAP12, MMS22L, MAB21L1, ENSA, DUSP4, TMEM263, PLIN2, NEUROD4, ORMDL1, DDX39B, UBTD2, L1CAM, UBC, CCND2, EEF1A2, BRD2, CSRP2, IDH1, HIF3A, MCM3, PRKRA, TENT5A, SLC1A7, MAP4, CD151, RNF146, AFF4, COX7A2, ATF4, NUTF2, ECI1, HIF1A, LDLRAD4, SYNCRIP, RABGGTB, EIF4EBP1, UQCR11, NPDC1, PSMA7, CDKN1C, MYO9B, SEMA5B, CENPX, EFNA5, RNF7, CHL1, CHSY3, ADGRG1, VPS37D, SPON2, MTA1, SENP6, IRF2BPL, PQBP1, FBRSL1, TJP2, PRPF6, SSTR2, TSPAN9, IGSF9, PTPRG, TNS3, LSM6, EIPR1, EIF3M, HMGB1, FASN, JAGN1, ANAPC13, HRAS, MED13, DUT, MAZ, RNF126, CFAP298, MYCN, S100A6, PLK2, UBB, CST3, PRR14, DPYSL4, ADH5, EEF1E1, DLL4, IRF2BP2, MRE11, SMDT1, PAIP2, TIMM17B, SSR4, LAMTOR2, SRP14, SDR39U1, H3-3A, DHCR24, COQ8A, MPRIP, LTBP3, HES5, FAM222A, NME2, EIF4A1, SOD2, HCFC1R1, SPATA13, RAI1, NME3, YBX1, BTG1, REST, PPM1B, PFKFB3, HNRNPR, POLR1D, PRMT2, CEP112, HSPB1, UBA1, GALNT2, GCHFR, GLOD4, MTF2, MRPS6, PMEL, SPRED1, SULF2, ITGAE, QKI, SF3B6, KBTBD2, BECN1, CAPZB, ACLY, FAM89B, EPB41, USP1, HNRNPC, PGLS, PIH1D1, URI1, FAM177A1, SEMA3F, CDIPT, KTN1, ZMIZ1, SEPTIN9, C5orf15, USP11, ACTR3, HNRNPUL2, EBF3, DEK, CDK4, SLC7A5, NAP1L1, JMJD1C, WEE1, CDK5R1, OARD1, RAF1, GNG11, QPRT, ADGRL2, ITGA6, VPS72, RBM23, C1orf21, PSMB3, HDLBP, STX2, MAPK8, SLC6A20, PGRMC2, IFT43, RERE, TMEM59, PGAM1, DAP, PLEKHJ1, RNF5, IQCB1, COPE, ANKRD13B, DHRS7, LAMP1, EEF1G, WNT5A, FOXP2, FOXO6, CELF1, RALY, ID1, METRN, NAA38, NDUFV2, ENO1, TGIF1, RBPMS, HNRNPL, OST4, H2BC21, GSTO1, PRUNE2, KLC1, ARID1A, GNAI2, AJUBA, RSL24D1, CREB1, STARD7, TAF9, TPM4, RNF34, SLC4A2, CDH2, MIDN, EIF4E, TIPRL, PLAAT3, CAMTA1, CYB5A, SRRT, VEGFB, FTL, TLE1, ZNF22, BSG, MDM4, ENO3, SNRNP70, HNRNPA3, BHLHE22, SH3BGRL2, TNNC2, COMMD6, TMEM178A, SERBP1, CCNL1, KIF1A, DDX39A, MRPL32, SLC16A1, MBD6, TNFRSF1A, KRT19, NSD1, SAT1, LSM3, KCNK3, TMEM9, TAGLN2, SNRPF, GJA1, CCNI, TOMM7, SIAH1, CNBP, TLCD5, MEPCE, MTHFSD, RTL8C, DNAJC15, NARS2, KHSRP, VPS54, EMC10, CCDC85C, ZFAND5, MED24, RSBN1L, UQCRB, CNTN1, ZNF655, GNGT1, CTNNAL1, GPC1, DVL2, KLHDC2, GXYLT1, H2AC6, BFAR, PLPP4, KLHL35, ATP5F1E, BANF1, BRI3, RNF220, PROM1, MORF4L2, TEAD2, MZT2A, CEP57, COL8A1, MIA2, S1PR3, MT2A, NUDT16, TERF2IP, AGPAT4, WDR6, SLC3A2, FGF2, NDFIP1, POLR2B, RHBDD2, TPGS1, NAA50

Column: 41467_2025_57625_MOESM21_ESM.xlsx-Fig_4b-Unnamed_1
Genes (6): LGALS1, NEUROD1, NRL, DCN, LDHA, HES5

Column: 41467_2025_57625_MOESM21_ESM.xlsx-Fig_4c-Unnamed_1; 41467_2025_57625_MOESM21_ESM.xlsx-Supplementary_Fig_13b-Unnamed_1
Genes (6): FGF2, CCN2, IGF2, VGF, PGF, VEGFA

Column: 41467_2025_57625_MOESM21_ESM.xlsx-Supplementary_Fig_8e-Unnamed_1; 41467_2025_57625_MOESM21_ESM.xlsx-Supplementary_Fig_8h-Unnamed_1
Genes (23): ID2, HES1, HMX1, SORCS1, CPAMD8, COL11A1, ERICH5, ZIC2, NKAIN4, DAPL1, MEIS1, VSX2, NECAB2, ZIC5, MSI2, GGH, SLF1, ID3, COL9A1, EFNA5, ZIC1, PWWP3A, COL23A1

Column: 41467_2025_57625_MOESM21_ESM.xlsx-Supplementary_Fig_11a-Unnamed_1
Genes (29): CREBZF, HES5, FOXN4, ZIC2, ZNF83, EPAS1, SIX3, TGIF1, ATF4, MBNL2, TF, CRX, SIX6, ASCL1, PRDM1, NFIL3, NR2E1, HES1, RORB, ESRRG, YBX1, HBP1, NR1D1, HES4, GLI3, NRL, RAX, POU4F1, TBX2

Column: 41467_2025_57625_MOESM21_ESM.xlsx-Supplementary_Fig_12-Unnamed_1
Genes (20): FGFR2, IGF1R, IGF1, EGFR, PDGFRB, NGF, PDGFB, IGF2R, TGFBR2, NTF3, TGFA, FGF1, TGFBR1, EGF, BDNF, TGFB2, FGFR1, PDGFRA, PDGFA, TGFB1
